Paper: PMC4862938
Source: Rummagene, which extracts columns of genes from supplementary tables. Genes are given as human symbols even where the study used another organism, and not in the table's order.

Column: mp2015167x12.xlsx-DEX_LOAD_vs_Normal_Multiregion-Symbol
Caption: Click here for additional data file
Genes (1706): ATP9B, RBM14-RBM4, TMEM219, HSBP1, PPP4R1, PCDH17, MAGI2, CXXC5, ARNT, GOLGA4, FKBP9, BBS9, TBC1D9B, B3GNT4, TRAPPC12, OSBPL1A, ARHGEF12, CAPNS1, LRP1B, RUFY2, CSTF3, CCZ1B, RPS24, ZNF780B, AKT1, AFF4, SATB2, LARP4, CCAR1, SEC24B, CIBAR1, GABRA2, MSRA, HNRNPU, DHX15, GCDH, SH3RF1, SCAF11, SMARCAD1, GTF2I, SIL1, LZIC, CALM1, POLI, ANKRD26, PRKAB1, SLC38A9, RBM4B, DCUN1D4, RELCH, CCNT1, KLHDC1, VCF2, ATG9A, NUP58, CSTPP1, TXNL1, ARMCX5, LTBP3, SOBP, METAP1D, SRSF5, AIG1, SUPT20H, SMARCA2, LONP1, TBCK, PPP6R2, MLLT3, JMJD1C, FBXO10, FKBP8, CPSF2, CDKL3, APOL2, NUP88, ZNF292, PPP1R1C, CDYL2, UBE2O, GSTK1, SLF2, RPAIN, TTC8, ERC2, NUP205, EHBP1L1, FAM13A, DDX42, ATG13, DAB1, PPA2, SAAL1, DMWD, PSMC5, MFSD12, LRBA, POLL, FGD4, AMY2B, SLC15A3, ZUP1, GLE1, IFT88, FAM13C, FBXO38, WDR33, CASP3, CYSTM1, OGDH, DCUN1D1, SPOCK3, BOD1L1, MPC1, SND1, HTT, LNPEP, STK25, LIPA, DGKI, RNFT1, APLP1, MYL6, HPRT1, EIF4E2, ZNF322, VPS8, RAB1A, PSME3IP1, CPLANE1, USP39, KHDRBS3, PMS1, GSK3A, CFAP410, PCNX2, UBE2B, GANAB, PCBP2, ZNF397, SAV1, ZNF717, NRCAM, METAP2, SYNGAP1, DPYSL2, RAP1B, NMT1, PRKCSH, FADS3, SLC43A2, HERC4, SPOP, NR2C1, PCMTD1, CUL3, PUM2, ATP13A1, APAF1, ARHGDIG, GPSM3, MAPT, ITPA, UQCRQ, HYOU1, APEX1, COX20, DMD, UBE2Z, THOC2, CERK, MRFAP1, CAPN5, MRPL49, PITPNB, GULP1, SFXN1, RABL6, HNRNPL, BLVRA, GGA2, CXXC4, PLEKHM3, DTNA, N4BP2L2, MGST3, COG2, SANBR, DLG1, KCTD7, NME7, TSSK2, RUNX1T1, GPS2, RPS7, R3HDM4, SETBP1, CCAR2, SEC31A, NARS1, RIC8B, ARPIN-AP3S2, TSG101, SMIM30, RPL30, NTRK2, ATP6V0A1, TNKS, CCDC82, CCNL2, RPL14, KRIT1, ECHDC1, PARP2, ELMO1, SON, DCAF6, NUCB2, BCL2L1, UBE3B, XPR1, RBM34, PELP1, PIK3R2, MGAT4B, MROH8, ZCWPW1, LOXL3, CAPS2, CRADD, FAM174B, RPS4Y1, OVOL2, RPL41, IK, ARPC4, MUS81, MDGA2, NIN, GIGYF2, PAPOLG, CYB5A, ZFC3H1, NAP1L4, PRMT3, WDR35, TACC1, HDHD2, SARNP, NAA60, ZDHHC3, USP45, ARHGEF7, CLNS1A, RDX, TMCC1, PTGES2, C2CD3, AMZ2, SFXN4, EED, NVL, ZNF528, CDK16, XRN2, TSPAN31, INTS6, DYNC1I2, PUM1, ZC3H18, SYNE1, PICALM, SLC25A3, SENP2, UBE2F, NMT2, FAF1, NPIPB5, DESI2, RPL27A, DEPDC5, ATRX, MORF4L1, ACTN2, CLCC1, DLG4, PSMC6, CFDP1, COPS6, NARF, ANKRD39, ANAPC10, RNF138, MARK3, ATXN3, ZNF497, DPP10, DMTF1, TNIP2, BTBD7, URI1, INO80E, MRPS25, ARPP21, BBS1, P2RX5, SYNRG, RNF166, CEP120, GPALPP1, DDAH1, NAGK, DLGAP1, UBE2H, CEP170, C22orf39, ARMCX3, FBL, RICTOR, COQ9, TBC1D7, COX11, VPS13C, AKTIP, RNPEP, RNF123, PEDS1, PSMD1, ZNHIT6, RBM25, GCC1, RETREG3, STRN4, HSPA14, PUS7L, RNF38, MAT2B, DCAF8, CARM1, RUVBL2, TERF2, PACS1, FUCA2, USP34, TMBIM6, NLRP1, BRMS1L, COPG2, EPB41L3, DNAAF11, CUL4A, NDUFAF7, PCF11, RANBP1, SREK1, KLC1, DARS2, TPP2, PRUNE2, ATG7, PRKD1, WDR45, ARL3, SC5D, PIGC, TENT2, MELTF, LETM1, CDIP1, NOP53, P4HB, IL1RAP, BET1, PUF60, NCLN, CTBP1, ZNF432, ARHGAP44, BORCS8, CTSA, MACROD2, UBE2K, EFCAB6, ITPK1, ACO2, SYT15, CEP63, APLP2, XRCC1, MTMR2, SMNDC1, ARHGEF3, PFDN4, NCOA3, ATG2B, TANGO2, RPS9, SLC9B2, RNF144A, TNPO2, SLC49A3, SLC23A2, UBA52, GAS2L1, GTF3C1, ZNF821, TPM1, PHF23, GRSF1, ARMC2, MRPL48, IFT80, ZNF251, RPL35A, RELN, CCDC159, MYO9A, JAKMIP2, KIF1B, FLOT2, CYFIP2, UBE2G2, NDUFA5, WDR44, PCNX4, FAM133B, CYGB, WRAP73, PAM16, DDI2, IFT172, TLN2, WASL, RPS6KB1, CHN1, ABCF3, SKAP2, VPS35L, WDR26, TUT4, ITSN2, GRIA4, RALGAPA1, RPRD2, TAOK3, SRPRA, TAPT1, AMN1, MPST, ANGEL2, PPP2R2B, SLC9D1, SKIC3, QTRT1, CDYL, HNRNPUL1, ZNF518B, OTUD6B, FUBP3, KPNA3, INTS14, MESD, KANSL2, SORT1, TLK1, CIDEA, KCTD13, SAXO6, REV3L, IDE, TCEAL1, PEG10, BAG6, SLC7A6OS, RNF14, UBE3C, GKAP1, FANCL, CLK4, RPLP0, CDIPT, CGGBP1, TTC39C, IMMP1L, ZNF706, CLPTM1, RUFY3, SLMAP, CDC23, TRIM69, ACVR2A, THUMPD3, PEX5L, TCERG1, TMEM161B, KAT6B, TCEA1, KIN, ELAC2, TFDP2, TOR3A, UBAP2L, MPDZ, RNF220, TMEM8B, CAMTA1, PARK7, MYT1L, PMPCA, DGKB, PAXBP1, TRA2B, CCP110, DROSHA, PSD, CCDC136, GPATCH2L, NUMA1, FLII, CLCN2, CARS1, RPS21, SMPD4, KTN1, PRPF8, DYRK1A, CYFIP1, DHX32, SDHA, PBX1, CCDC74A, EIF4G2, LMO7, LCLAT1, PCYT2, CCDC142, EEF1D, PGRMC2, SLC25A39, SLC25A16, RSPH3, ZFR, UBE2A, GPT2, CTNNA2, TUBB6, MACO1, FAM135A, VPS37A, HUWE1, BROX, EXOC5, GOLM2, OSBPL9, MAX, C1orf52, ZNF541, EXOG, PPP2R2A, FASTKD3, PANK2, EIF6, RNPC3, RUVBL1, DOP1A, GATB, ADD2, LSM7, ST7L, XPO6, RPL37, ASPH, ECH1, TSC22D3, BEND5, NEDD4L, YKT6, NAP1L1, FAM184A, KATNBL1, ANKHD1-EIF4EBP3, ASAP1, IRF3, BABAM2, FMN1, COX6C, SENP6, DALRD3, TRIM2, ZNF350, ITSN1, RFX3, REPS1, C12orf76, MAF1, TP53BP1, HS2ST1, RPS15, MSL1, RAP2C, JADE2, LRRFIP1, TNPO1, SCPEP1, NEMF, SCRG1, MPHOSPH8, HAGH, RPSA, RANGAP1, DMAC2L, HSBP1L1, XPO7, TMEM135, TTC14, MAOB, CD226, MSH2, WDR41, NDUFV3, KCTD8, PARP8, KCNN2, SGPL1, PHB1, ANKS3, NCSTN, SNTG1, RPL36, C8orf88, PHF14, STRN3, NAV3, BHMT, ZKSCAN1, ZNF519, DIAPH1, VPS39, RAB3D, RPS6, ANKIB1, STX18, HINFP, FBXO11, WNK1, ATG4D, SYNC, HP1BP3, AGAP3, TMEM267, RPL24, GARNL3, SAMD11, CREBRF, SUPT3H, POC1B, SULT1A1, NONO, POLD3, KIF2A, CTNND2, PTPRS, ARPP19, TM9SF4, HELQ, FBXO9, ZBED11, RBM26, GBA1, ZC3H14, FBXO16, TMF1, EFTUD2, GPR107, QTMAN, PRPF39, CCNH, STOX2, CADM2, DYM, MAP2K5, FBH1, ICA1, TBL1XR1, ARHGAP5, AKAP13, TMEM145, TRAP1, AKR1B1, YWHAZ, PPP2CB, CCNI2, NAB1, BRD9, ZDHHC4, LHPP, SPACA6, PSMA3, AAMP, RPL31, BAIAP2, MRPL52, NCKIPSD, FAAP20, SRRM2, EIF4ENIF1, TMEM14B, MRPL18, RPS23, SPATS2L, SLC25A23, SRPK2, NLGN4X, PTPRD, NFAT5, ZNF148, RIOX2, EI24, PIGV, PIK3R1, VAC14, USP7, SAP30BP, HIKESHI, PRPF6, TCTN1, MORC2, PEDS1-UBE2V1, CMPK1, MSANTD4, CHD2, SS18L1, PRUNE1, MRPL42, CNOT2, NFE2L1, CISD3, STMN1, TK2, EGFL8, SEC22A, ACADVL, PRKACB, GLG1, HMBOX1, NEBL, CELF1, DENND1A, NIPBL, ATG4B, PRMT7, CDC42BPA, FAF2, ANKRD11, PNKD, ZNF226, PLPPR2, MARCHF2, ERN1, ARV1, DENR, ETFRF1, FNIP1, RANBP3, SPTBN4, SLC41A2, KIDINS220, RNF216, EMC1, SNRK, NDUFV2, UBQLN4, SMAD4, DCAF4, WDFY3, PLEKHA5, RAD50, KIAA0319L, SSR2, MACROH2A1, RPS18, UBXN4, MBD1, PKP4, NFKBIB, SRSF7, GPAA1, WDR73, MTAP, AGTPBP1, ANK3, DRC3, CTTN, PEBP4, MCMDC2, MAP2, ZNF473, PTPRN2, CTNNA1, YPEL3, OXR1, PEAK1, DDX27, XPO1, ZNF875, ZNF33A, CEP290, FGFR1, SCP2, POR, PHYH, SEPTIN11, CHD8, UCHL5, TLK2, ASB6, SPART, COG5, RPL38, RPL36A-HNRNPH2, NALCN, CADM1, FAM228B, MLH1, PIGG, ZNF655, ECI1, RPL6, FBXW2, RPL34, COMMD1, SLF1, TOP1, STIL, PSMA7, CAMSAP2, LUC7L3, RPS27A, SNAPC3, EFCAB14, CBX7, PHF21A, AP4S1, WDR48, ACSL6, UXS1, RPL8, DNM1L, HNRNPK, METTL15, ZNF772, NIP7, CAMK2N1, ARGLU1, DNAAF9, AGPAT3, ANO8, MTFR1L, RALGAPB, SETX, PMPCB, SCMH1, TBC1D15, STAT6, NBPF3, PRMT5, ATXN1, RSRC2, MBD4, UNC13B, CSNK1D, CCNB1IP1, ATG10, C5orf22, TRMT61B, CCNI, SLC45A4, NCOR1, MED7, HECTD4, SIRT3, RABGEF1, GOLGB1, RPL18, PVR, MAGED1, RPS3A, RERE, CDK9, GGA3, NUMBL, DPP8, MPRIP, GPHN, CPNE3, SPIDR, SPTAN1, SMARCB1, LRIG2, NOVA1, FAM193B, RAPGEFL1, HDAC3, PBRM1, WDR45B, HNRNPM, TMEM192, CYB5D1, HARS2, UBE3A, SLC16A10, PPP2R5E, EIF5B, PDLIM7, COPS5, CPEB4, KHSRP, SLC37A3, COPB1, MAPK4, ECT2, AKT3, UBR1, SH3KBP1, TARBP2, KIFC3, STAT5B, CRELD2, ZNF511, GPRASP3, HLCS, INIP, KRT222, NBR1, PDS5A, LIMCH1, TRIM13, ZDHHC16, NEO1, NCOA1, STAG2, SLAIN2, VHL, SMARCA1, TMED9, GPM6A, ZNF415, HELZ, ARFGEF1, MAP3K13, SAP130, RSBN1, ARPC1A, SMARCE1, ZDHHC7, KLHL36, PCDH9, FIRRM, SGMS1, SET, DST, NUFIP2, CCDC7, OAZ2, OCIAD2, EGFL7, UIMC1, PGP, STAMBPL1, G3BP1, STAG1, SGCE, DPAGT1, RPL27, SPEF1, RPGRIP1L, ABHD2, EPC2, MTSS1, SLC12A6, DNAJC8, LRCH3, MAPK10, UPF2, SNX1, ZFP90, RPL13A, UBE2E1, PUM3, SPATA6L, PTGR1, NAA15, PARP1, LPXN, ACAA1, ZSWIM7, IQCE, OTUD4, PIK3R4, ZBTB44, TRIP12, JMJD8, ANKRD27, IPO9, WARS1, HADHB, NACA, NSUN3, RIPK1, EIF4G3, GLCCI1, ANGEL1, KLC4, ABCF1, GPBP1L1, HADH, MVB12B, PTK2, ZNF609, MEF2A, SLC25A26, UQCRB, CBR4, STX7, LUC7L2, TRPC1, SAP18, FUBP1, ATXN10, ALG13, RABGAP1L, SDHAF2, LRRC49, INPP5F, CEP126, PKM, CPQ, PIP4P2, SMIM7, ABR, MTMR1, DNAJB6, KPNB1, TBC1D5, ASTE1, TRIM28, PNISR, PPM1J, RAPGEF6, STRIP1, RIMS1, CEP57L1, SLC3A2, EIF1, SGIP1, XRN1, PCLO, MTRR, BBS4, ACBD3, APOE, CCND3, ILKAP, GPS1, CBX5, ARHGAP32, DNM3, BBIP1, FAM120B, NRSN1, PIGB, NUCB1, IRF9, CRYZL1, CHIC1, EHMT2, TMEM25, RPL17-C18orf32, THOC1, RSRC1, KLHL22, KIAA1217, EXTL3, KHDRBS2, TMEM131, RMDN2, TAOK1, NPLOC4, NLN, ZNF112, ZMYM4, AKIRIN2, CSNK1E, TP53I11, MACF1, RCN3, SUPT5H, DPH1, ASXL3, TTLL7, ZNF740, CALCOCO1, PSMD2, RSL1D1, GPM6B, SHOC2, AP1G1, PEG3, TRAF4, PTPRF, RERG, WBP11, POT1, RPL22, KAT7, SDCCAG8, HEXD, RTN4, NEK1, UBE2D3, TRAK2, ATG12, MYBPC1, TIMM21, SEC13, ASB14, ATXN7, SF3B2, CDC16, RAD21, EXOC7, TMEM50A, ELMOD2, APP, NR2C2, CPT1C, DNAH14, TNRC6A, DPY30, SYCP3, CDC73, FMR1, MFAP3, BCLAF3, YIPF3, SEC31B, ERGIC2, ULK2, ARHGAP24, WIPF3, PALM2AKAP2, PCDHA13, LDHA, NCAM1, RPL15, VRK1, RPS19, EPS15, PHF20L1, EXOC4, NISCH, TPM3, CRCP, MARCHF6, JUP, RPS15A, ABCB7, JAKMIP1, HPS4, CAMSAP1, ANKRD36, ZFYVE16, MAP4, ATP5MF-PTCD1, RPS4X, MIB2, C2orf69, PPP6R3, PCNX1, EPB41L5, RPS14, ALG10, YDJC, VTI1A, EIF4G1, SORBS2, NTRK3, ANKRD12, USP35, ADD1, ILF3, SCFD1, XIAP, NUP85, VRK2, CLIP4, BBX, CNOT1, HDLBP, MFSD11, CEP295, EVL, NKTR, ARHGAP19, PRKACA, SYNJ1, OGFOD1, UBA1, CCDC30, AEBP2, C2CD5, SNX5, ZSCAN32, SRSF11, BIRC6, NUDCD3, IAH1, ZNF207, DOCK4, PRR13, BCKDHB, STK39, ZBTB17, RPL26, ARHGAP21, CHMP2A, NRXN2, ZFX, NID2, CIZ1, DCAF7, WASF3, ALG9, CAPRIN1, PTPRE, AHI1, PAQR3, KCNQ3, ESYT2, CKAP4, TMEM132D, PCCA, CHURC1-FNTB, ZNF160, KMT2E, BRWD1, ANK2, ZNF667, NOLC1, SFT2D1, NMD3, DZIP1, UPF1, DDX54, TDP2, SSR1, TRO, GOLPH3L, LRRC7, BTBD8, PNRC1, EIF2B2, MON2, SLC25A51, CLK1, SYNCRIP, TVP23C-CDRT4, STXBP1, EPB41L2, NME6, PABIR2, ZMYM3, CNIH4, HGSNAT, RBBP4, TMOD2, EEA1, PTPRJ, C1orf21, ZNF91, MEIOB, RPL10A, DTNB, ARF3, MAP3K20, TRABD2A, DNAJC13, ZC3H8, THTPA, ABI2, RMDN1, TMEM67, PIGX, CLCN3, SMC3, STK4, MTMR11, NRG1, TUBGCP2, BIRC2, AHCTF1, MYO19, N4BP2L1, PLEKHA8, SUGP1, TSC1, SRSF3, SPAG9, VPS26C, B3GALNT2, DNAJC7, KCNMA1, HSPA1L, APTX, RBM39, ZNF460, HDHD5, ITPRID2, GABBR1, TMEM243, SMARCA5, ARID4B, CCDC117, RNF111, EXOSC7, KCNA6, CDC27, ANKFY1, ARHGEF2, RPL29, DDX46, DNAJC2, NRG3, LYRM2, CHAMP1, DAB2IP, MAP1S, KIF3B, NDUFB8, PARP11, HMG20A, CREB1, TTC23, RPL7, DPH3, PPP1R21, WDR19, ATXN2, ERCC6, ZNF106, DYNC1H1, TBC1D20, PPP2R5C, INTS3, ABHD14A-ACY1, RANGRF, PLPP5, PHC3, EWSR1, METTL14, CPEB2, AKAP7, ZBTB38, GOLGA1, HNRNPD, ATP13A2, DNAJB4, PRDM2, RBM17, IFT20, PLA2G6, BNIP3L, GLYR1, GMPR2, ARID1B, GAS7, PDE4D, RGL1, SNF8, FARP2, POLR1C, NTM, ZCCHC7, NSD2, PDXDC1, NDUFS7, FCHO2, TFDP1, RFC5, CIRSR, CREM, CENPC, ZC3H13, PSMD6, MRPS28, AKAP9, ADAM10, CDK5RAP1, FAM219B, MBP, INTS5, B4GALT4, CSTF1, STK11IP, SETD2, SERGEF, PDXK, CELF6, KPNA1, RALYL, RAB5B, TBC1D25, MIA2, RCOR3, ZMYND8, ZFPL1, DNMT1, BRD8, PARP6, HNRNPDL, CDC42, AP3M1, USP8, RPL11, MRPS31, TBCEL, C1QTNF3, UBE2G1, DCTN1, FAM91A1, ZFP64, AFDN, XPNPEP3, YLPM1, SHISA5, ZNF641, DGKZ, PPHLN1, MBIP, SEC24C, ST3GAL5, PIAS2, SLC1A2, CUL2, PSD3, RIC1, SIGMAR1, SF3B1, DRG2, PCM1, RBSN, NRDC, MTBP, RNF103, EXOC6B, KATNAL2, PTGES3, PACRGL, MED12L, PAIP2, ACAP2, ADARB2, SMARCC2, ZFYVE27, SH3BGRL, YAF2, ANKRD46, TLE4, TDRKH, PPP3R1, RNF121, RIMS2, GPR75-ASB3, TANGO6, ZNF43, MGAT1, RPL19, EDC4, GK, GTF3C4, PDE7A, SLC30A7, PPFIBP1, KCNMB3, LPGAT1, SCG3, CAP1, L3MBTL3, MAP1B, EML5, POMK, OGG1, DNAH9, COMMD10, CLDN12, SNX9, NT5C1B-RDH14, MAPRE2, MAMLD1, ADGRB3, GMCL1, DAP3, RPLP1, MAN1A2, TDRD3, TOM1L2, CPSF6, TSGA10, PCDHGC3, PHKB, RBM5, POLK, KDM5C, LSM8, UGP2, RPL32, CDH6, LINS1, NSMCE1, TNIK, CTCF, DHX29, ELOF1, BCAP29, TGOLN2, KDM2A, RIMBP2, USP48, ACTB, POLR1D, MBOAT7, STX17, DCLK2, PTER, ADD3, ERC1, TUSC2, ZZZ3, NCOA2, PRP4K, BSDC1, MYSM1, ACY1, AGT, SH3GLB2, HBP1, JKAMP, USO1, TOR1B, INTS12, SNX13, SVBP, PRKAG2, TPGS1, STARD13, SH3GL3, TBC1D32, MYBBP1A, CLOCK, SLTM, PLBD2, HTR4, RBM42, ARHGAP26, SP4, STAG3, MAPKAP1, TZMP1, ZNF236, DHX30, FMNL2, PTPRM, CHD9, TSHZ2, HAUS1, FER, TSC22D1, GTPBP1, FN3K, PEX19, RAPGEF5, LAMTOR4, PEX14, LLPH, TRAPPC2, PHAX, PPP1R9A, SIN3A, ALDOA, TUBGCP3, DCTN6, ZNFX1, MED13, SEPTIN7, PPP4R3B, PIK3C3, ACBD5, VRK3, FLVCR1, STX5, SYT14, SEPTIN8, CINP, PRPF31, MLLT10, RNF146, BLTP1, RALGPS1, DHX38, SLC8B1, FRMD4A, AAK1, DHRS13, IREB2, TBC1D13, RPL7L1, ADIPOR1, MPV17L, SVIP, TTC19, ATF2, KIF9, ANO10, DLG2, GUCD1, TM7SF3, POMGNT2, HBS1L, ARID4A, LRFN5, BDP1, SEC61A2, CZIB, ABHD12, PREPL, NIPAL3, UBR2, ACTR3C, GAPVD1, CLIP1, GCN1, EHBP1, SPG11, SUGP2, TM2D1, ADPGK, PTPN12, PDE4B, ATP8B4, GORAB, AFF2, NUP54, CLN3, CCPG1, SHPRH, MBD5, PIP5K1A, CLCN6, ZNF532, CLDND1, NDUFA10, PIN1, SLC24A5, RMC1, TSLIG3C, ZRANB2, SACS, DDX21, ABAT, LDLRAD4, PIH1D2, ST3GAL4, KRABD2, TPD52, DCTN2, TIGAR, TDG, ABCB9, RHOQ, ST3GAL3, BICD1, CSNK1G3, ANKS1B, GREB1, TECR, JAM3, PI4KB, PPP1R1B, THRA, BCCIP, CHMP4A, BRWD3, RBL2, VPS53, PSAP, CCNY, RPS19BP1, PPP1R13B, RAPGEF4, HACE1, SMPD1, SIPA1L3, KAT6A, BLOC1S1, IP6K2, SLC25A29

Column: mp2015167x12.xlsx-DEX_LOAD_vs_Normal_Multiregion-Ensembl
Caption: Click here for additional data file
Genes (1751): BICD1, RSPH3, ELOF1, ZUP1, RAB5B, SLC25A29, ANKIB1, MAPRE2, DDX42, SLMAP, BLVRA, ACBD5, SMARCA5, MAGI2, RMDN2, RBM5, UBE3B, PTPRF, UPF2, CASP3, FAM91A1, USP8, HUWE1, STOX2, PRKAG2, QARS1, BRD8, NACA, ALG13, EIF4E2, PBRM1, GAPVD1, PTGES3, YLPM1, RUFY2, GPSM3, DCTN6, MROH8, MAPKAP1, PDXK, PTK2, NSMCE1, FNIP1, BET1, RPL27, SVIP, ACTG1, ARPP19, INTS12, RPL23A, RBM39, ZNF875, RPLP0, CCZ1, CLIP1, DNAJB4, SAAL1, LRRFIP1, RANBP1, ZNF322, PAPOLG, HADHB, DNM1L, CBX5, MAX, ARHGAP21, RPSA, UXS1, DDX21, METTL15, PTPN12, UBE2Z, PHB1, TUSC2, MAPK10, LOXL3, ITPK1, SLC35E4, TTC8, NCOA3, TMEM161B, FAAP20, STARD13, NRSN1, CTCF, TTC3, PSAP, ANKRD36, PDS5A, SNRNP200, XPO7, PHC3, UBE2H, FANCL, TSHZ2, TTLL7, P4HB, TRO, DMWD, SLC9B2, GPRASP3, ZNF497, CIDEA, VPS26C, SEC24C, UBR1, CHURC1-FNTB, LHPP, ARPC1A, SP4, TERF2, CTNNA1, SREK1, MAOB, VPS37A, DTNB, HELZ, SMARCC2, TSC22D3, FARP2, RAD21, MARK3, ARHGAP5, TDRD3, MORC2, BIRC6, TSPAN31, AKT3, OGFOD1, TRAK2, TOR3A, ANGEL1, ESS2, SLC49A3, TM7SF3, ARL3, DOP1A, HPS4, HNRNPUL1, MFAP3, BSDC1, HARS2, ADIPOR1, PCYT2, KDM5C, AFDN, UBAP2L, CXXC5, SLTM, ACY1, MTAP, FAM135A, TXNL1, PHYH, EXOC7, PUS7L, POMK, LPXN, NDUFV3, TSLIG3C, RALYL, EEF1D, PSMC5, LDLRAD4, KCNA6, DIAPH1, DCUN1D1, SNRK, THRA, SH3KBP1, RPL36, FER, KIF3B, NAGK, SH3RF1, ARF3, METTL14, RNF138, MESD, PNISR, GTPBP1, UBA1, ZSCAN32, SMPD4, DALRD3, RBSN, IREB2, NUDCD3, FUBP3, RAP1B, RPGRIP1L, PUF60, NAP1L4, PRMT5, CEP126, WNT3, XPO6, SLC25A3, CYGB, ATXN2, VPS39, ACAP2, PUM3, STAT5B, CLCC1, NUCB1, STRN4, MYBPC1, PSMD6, TUBGCP3, CLCN3, EHMT2, MBD1, CCDC136, STK39, FAM193B, PPHLN1, KPNB1, TNIP2, TOM1L2, NDUFB8, WIPF3, SF3B1, UBE2K, CDKL3, PEX19, ECH1, CBX7, CAPRIN1, PEAK1, STAG1, PEG10, FASTKD3, CRCP, HARS1, EXOC4, PCBP2, TGOLN2, MPV17L, FBXW2, KIF1B, PPA2, CAPN5, SYNC, HERC4, DNAAF9, TMEM25, CGGBP1, BBS1, NARS1, NONO, ZNFX1, POMGNT2, CAP1, GOLGA1, NDUFAF7, NEDD4L, GPAA1, UBE2O, RIMS1, TRAP1, POLK, CALCOCO1, TAF1D, USP39, ARL5A, CSNK1E, CDYL2, DMD, PHF21A, PTPRD, RIOX2, KIN, XRN1, PHKB, LRRC37B, SDHA, ATG4B, CLN3, STXBP1, DLG4, NMT1, SIPA1L3, LIPA, DPH3, MBP, RPS14, ZNF432, CCNH, RBM42, HADH, RALGAPB, FAM184A, GLG1, TLK1, RPL17-C18orf32, MBD4, BBS9, UBE2E1, FBXO16, PSMC6, ABCF3, CASC3, RPL26, LPGAT1, STX18, SUGP1, TANGO2, SET, UBE3C, SNX9, CSNK1D, SPOP, PIK3R1, MAPT, CERK, AKAP13, PIN1, COQ9, DESI2, ASAP1, EXOC6B, GSK3A, ASPH, MSRA, PBX1, ZBTB38, PCNX1, RPL23, SYNJ1, SAMD11, CPSF6, MFSD11, ILKAP, ANKFY1, WASF3, CUL4A, ZNF112, CEP170, TTC19, RAD50, PMPCB, SLC23A2, RERG, NDUFV2, TIMM21, APOL2, EIF4ENIF1, TBC1D5, ZFYVE27, MACO1, RABL6, RPL34, KAT7, SFXN4, GORAB, GMPR2, KCNMA1, PHAX, SVBP, HMG20A, RPL10A, CFDP1, ADPGK, ATG10, ETFRF1, ZNF207, PPP2R5E, ACTR3C, ZNF415, FN3K, LSM7, DAP3, JMJD1C, ZC3H8, SCAF11, CCNT1, KPNA3, PSME3IP1, CADM2, SLC43A2, TBC1D15, RPS20, TAPT1, MCMDC2, FBXO38, MTBP, DHX29, WDR26, CCDC142, SCRG1, DCAF8, NSD2, CREBRF, CYB5D1, SAP18, NRXN2, LSM8, ATG7, PPP1R9A, RBBP4, PRKAB1, KHSRP, PPP1R21, BNIP3L, MACROD2, GATB, STIL, ZBED11, HNRNPD, SEC24B, TP53BP1, EXTL3, USP48, EPN2, COMMD1, NALCN, EFTUD2, MTFR1L, PLA2G6, NAP1L1, SLC45A4, FUBP1, HBP1, UCHL5, PICALM, CPNE3, ARHGEF12, FAM219B, VPS13C, YKT6, DPH1, AGT, CAPS2, PPM1J, HDHD2, QTMAN, TM2D1, SMIM7, PIK3C3, IFT172, ANK2, AAK1, SAV1, GABBR1, ZNF717, ANKRD36B, KATNAL2, SC5D, INTS11, MAP1S, KDM2A, AGPAT3, ATXN3, COPS6, CLK1, ARNT, SYT15, SEC22A, PDLIM7, ZNF236, MELTF, KAT6B, KMT2E, TMCC1, GPT2, ARID4B, SLC24A5, RPL30, CPSF2, MAP2K5, CCPG1, MGAT4B, DENND1A, RPL36A-HNRNPH2, SEC31A, TRIM2, SLC25A16, ATXN7, MAP4, PCNX4, MACROH2A1, RCOR3, NRG1, SENP6, MAN1A2, SORBS2, USP7, INPP5F, RSBN1, ZNF226, ZNF667, POT1, IFT80, GTF3C1, IAH1, KCNMB3, ADD1, FMNL2, HP1BP3, CPLANE1, TPP2, SGPL1, PRUNE2, SUPT3H, FLOT2, PTGES2, R3HDM4, ST3GAL3, EPC2, TBC1D25, SIRT3, ANO10, SIGMAR1, PIGV, ARMC2, RNF144A, PRKCSH, PTPRJ, EIF4G2, HAGH, CIBAR1, DDX54, KLHDC1, RPS19, SUGP2, EXOG, MAMLD1, ABHD2, ZC3H13, SLC25A26, RBM17, INTS5, MRPL48, SKIC3, UQCRB, QTRT1, PDE4DIP, PMPCA, JMJD8, HLCS, NVL, BLOC1S1, NTM, PRMT3, PSMA7, PCCA, MVB12B, NSUN3, GPR107, ADGRB3, CSNK1G3, PRMT7, CUL2, NPIPB5, MED25, NCKIPSD, INTS3, SMC3, PPFIBP1, RDX, RPL35A, ASB14, GARNL3, TNPO1, APLP1, RIMS2, TMEM8B, DARS2, EWSR1, ANO8, MRPL18, MYO9A, TPGS1, SHPRH, SLC1A2, GOLPH3L, RAB3D, FAM120B, UBE2B, ZNF397, RNF103, RPS7, PRPF8, USP15, WDR48, TAFAZZIN, CDC42BPA, THUMPD3, ZNG1E, FGD4, NFKBIB, IFT20, PPP2CB, GBA1, FAF2, ZBTB44, CLIP4, MAP3K20, ACAA1, MRFAP1, LRCH3, ATP8B4, ZMYND8, SEC13, CHMP2A, FLII, XRN2, NUMA1, ANKRD26, TENT2, GCC1, PDE7A, EGFL7, SHISA5, ATG13, POLR1C, BEND5, DPYSL2, WDR33, ATF2, NBR1, SENP2, TMEM132D, EXOC5, HDLBP, RNF146, MORF4L1, PPP2R2A, C5orf22, CUL3, TBCEL, RAPGEF6, SUPT5H, STRIP1, TMEM50A, FRMD4A, SNX1, UNC13B, RPS24, TRAPPC2, PEDS1-UBE2V1, CBR4, PIGC, NDUFA10, PWWP3A, HNRNPM, DDX5, LINS1, RCN3, FAM174B, FKBP8, ZNF148, CCNI, GMCL1, PCLO, MPDZ, STAG2, EDC4, LCLAT1, VTI1A, SYNCRIP, KATNBL1, DLG2, RPL17, TCERG1, SEM1, EFCAB6, PTPRM, NUP58, HPRT1, PARP1, CRELD2, PLPP5, UIMC1, ITSN2, RBMX, FAM228B, CDC23, RPS19BP1, LAMTOR4, CCAR2, LTBP3, ANKRD12, MAP1B, NLN, GK, KPNA1, KANSL2, CDH6, PCDHGC5, CPQ, DDAH1, ELAC2, HDAC3, RAB1A, UBXN4, POLD3, TMEM67, TTC23, CZIB, MACF1, FMN1, SGMS1, MBOAT7, ARPIN-AP3S2, STAT6, KCTD13, LRIG2, CELF1, EHBP1, RPL22, NT5C1B, GCDH, VAC14, ADD2, NLGN4X, RPS4X, LARP4, GIGYF2, SLC25A51, TSC22D1, SCP2, BRMS1L, PEDS1, CDK9, POLR3E, EEA1, RFC5, PLEKHA5, GOLM2, HDHD5, ELMOD2, ZRANB2, NAB1, JADE2, PRRT1, RPL32, RBM4B, RBM26, CDIPT, NCSTN, CDIP1, CHIC1, TARBP2, SGCE, IK, UBE2G1, MPHOSPH8, CIRSR, CCNI2, RABGEF1, ALDOA, NEK1, DHX32, BORCS8, HSBP1, COX20, HNRNPDL, SLC9D1, SLC30A7, CELF6, CCND3, SF3B2, SKAP2, RETREG3, PCM1, TSGA10, YPEL3, BBIP1, SH3GL3, SEC61A2, PTPRE, MON2, SYCP3, ESYT2, NUP85, ZNF511, RPL19, PARK7, UBQLN4, RPL31, XIAP, MRPL49, OSBPL9, DYRK1A, POLI, ULK2, DROSHA, ACSL6, DHX15, TNRC6A, GLCCI1, PRKACB, PRUNE1, DNAJC13, COX11, MED7, FBXO11, EXOSC7, MBIP, SRPK2, UBE2F, ZNF251, ZFP90, SMPD1, C12orf76, COPB1, NME7, GTF3C4, KIFC3, VRK1, ZNF473, MDGA2, COMMD10, BCAP29, DCAF6, GRIA4, DLG1, RPL38, CHD8, TANGO6, SAP130, CXXC4, ATXN1, XRCC1, CCDC117, LRP1B, OXR1, SPEF1, DCTN2, ANKRD46, TLN2, VCF2, NCAM1, TBC1D13, SATB2, EI24, CSTF1, PELP1, THOC2, TTC14, OMG, KHDRBS2, ACTN2, ERC2, CPEB4, TUT4, RNFT1, SPG11, THTPA, STAG3, SLAIN2, CLK4, EEF1G, STX17, AP3M1, AKTIP, RPS18, DENR, DPAGT1, C2CD3, PITPNB, XPO1, LRBA, ZNF460, NMD3, WDR44, MYSM1, ARHGAP44, MAT2B, RPL7, FIRRM, ATG4D, HTT, PFDN4, RNF123, RBL2, KIF9, MRPL42, ZC3H18, KHDRBS3, MSANTD4, KCNQ3, RPS27A, DGKI, RPL29, KIAA1217, ZNF821, CYFIP2, AKT1, FLVCR1, ZNF33A, RBM4, TRIM69, FAF1, ABHD12, ECHDC1, PSMD1, ARHGAP19, RUVBL2, SH3BGRL, GLE1, APOE, ECT2, ZNF706, CCDC7, GUCD1, SMNDC1, SAXO6, TMEM219, ARPP21, NDUFA5, LRFN5, SMARCA1, ABCB9, STX5, CEP295, HSPA1L, DHX30, GAS7, DRG2, CAMSAP2, VHL, PPP6R3, MTRR, ERC1, CNOT2, SLC15A3, EIF2B2, PTGR1, TDP2, XPR1, DNAJC8, CLDND1, DNMT1, SERGEF, INTS14, DGKZ, RABGAP1L, NBPF3, EIF4G1, CPT1C, CADM1, FCHO2, ANKHD1, DPY30, ZFP64, WDR19, ZFYVE16, NR2C2, RANGAP1, IPO9, BCL2L1, NTRK2, C8orf88, NOLC1, CASP8AP2, SNX13, WDR41, MEIOB, TNIK, EPB41L3, HGSNAT, FAM13A, DOCK4, RANBP3, NOP53, SETD2, TNKS, RICTOR, KIAA0319L, ZNF106, PHF20L1, ARHGAP32, OAZ2, UBE3A, HACE1, ZNF638, CDK5RAP1, PDXDC1, AGAP3, PPP3R1, SPATS2L, TDG, SULT1A1, NPLOC4, ITPA, RBM25, APAF1, RALGAPA1, VRK3, WARS1, GANAB, FBH1, RAPGEFL1, KLHL22, NIPAL3, CAPNS1, ARFGEF1, ATRX, LNPEP, PDE4D, NFAT5, GOLGA4, LZIC, DNAAF11, AGTPBP1, SERF2, NIP7, MSH2, JAM3, AMY2B, GPM6A, RPL18, GABRA2, FBXO9, C2orf69, PIP4P2, USP45, LMO7, ELMO1, TPD52, RHOQ, ARID4A, PIP5K1A, RMC1, DPP8, GRSF1, NFE2L1, IMMP1L, LONP2, TRIM28, REPS1, CRADD, SCFD1, SPIDR, ANKRD36C, PI4KB, ZNF772, FMR1, ZFC3H1, ZNF641, EVL, PPP6R2, KLC1, DHX38, VPS53, ILF3, SUPT20H, ERGIC2, NCOA1, BABAM2, PIGG, PPP2R5C, PLEKHM3, ITSN1, DRC3, CCNB1IP1, ATP9B, CCNY, TBL1XR1, MRPL52, JAKMIP1, AP4S1, EED, HEXD, KAT6A, TRMT61B, CCDC82, ATG12, SYNGAP1, SMARCA2, ZZZ3, DCTN1, TAOK3, ZCCHC7, XPNPEP3, TBCK, SEPTIN11, MLH1, RPL6, WDR73, KCTD8, CTSA, RNF111, ANKS3, ZNF43, DEPDC5, ADD3, GSTK1, CSTF3, SLC16A10, SETX, RNPEP, SSR1, DHRS13, MATR3, SLC3A2, CDC16, NMT2, ZDHHC4, HINFP, BDP1, MPC1, SOBP, CTBP1, AKR1B1, ALG9, ADAM10, L3MBTL3, ANK3, MPRIP, NIN, CYSTM1, ARPC4, GOLGB1, RAPGEF4, AEBP2, ZNF740, CTNND2, ARV1, SLC41A2, BLTP1, STRN3, TAOK1, ANKRD39, AKAP7, PSMD2, WDR45B, PACRGL, SPAG9, DMAC2L, ATP13A2, CDC42, CAMTA1, ZNF780B, B4GALT4, LUC7L2, PLEKHA8, GPATCH2L, IDE, GLYR1, KIF2A, SSR2, ZMYM4, PCF11, CD226, GCN1, CLOCK, C22orf39, EHBP1L1, UBA52, ZFPL1, FRMPD2, RMDN1, KIDINS220, UBE2G2, TPM1, CTTN, ABCB7, PCMTD1, YAF2, PDPK1, ARHGEF2, ARHGEF4, IP6K2, TCEA1, ARHGAP24, RIC8B, MAP3K13, ARHGAP26, GREB1, TPM3, RPS15A, SETBP1, PACS1, ARGLU1, NLRP1, RSRC1, RERE, CREM, NUP54, TIGAR, SND1, RNF38, RIC1, ATG2B, PPP1R1C, SMIM30, RPL36A, ZMYM3, NDUFS7, CDK16, SLC8B1, TK2, COPS5, ABAT, CHD9, RUFY3, IL1RAP, SEC31B, LLPH, THOC1, AP1G1, DYM, RIPK1, AHI1, DNM3, PFDN6, KCTD7, PIK3R4, DGKB, SACS, CEP120, B3GNT4, RPL8, TNPO2, LRRC49, RPS6KB1, HNRNPK, SARNP, DTNA, SMARCAD1, NAV3, RSRC2, CHN1, B3GALNT2, SPTBN4, TCEAL1, TRA2B, MIB2, PSD3, PHF23, SCPEP1, MYL6, LUC7L3, SRSF7, ERN1, ARHGEF7, SLF2, CDYL, PPP1R13B, USP34, ANKHD1-EIF4EBP3, TSC1, PREPL, COG2, METAP2, LRRC7, MAF1, OTUD6B, SNTG1, NISCH, BOD1L1, SH3GLB2, RIMBP2, CHAMP1, CLDN12, MYT1L, SCG3, IFT88, CCP110, DCLK2, ABCF1, DNAH14, CFAP410, SDCCAG8, ANKS1B, ZNF292, AMN1, AIG1, CSTPP1, CKAP4, TRPC1, SS18L1, SLC25A39, SIN3A, WBP11, RFX3, NUFIP2, SLF1, CMPK1, BHMT, CNIH4, APTX, METAP1D, NRG3, HS2ST1, ZC3H11A, FRG1, GPS1, VPS35L, SON, TBC1D20, PTPRN2, PNRC1, NME6, IQCE, TMEM192, NCOA2, INIP, CAMSAP1, SRRM2, PKP4, TMOD2, ZNF519, RNF14, ZSWIM7, RALGPS1, UPF1, VPS8, FBL, PNKD, MTMR1, PPP4R1, CDC27, C1QTNF3, TUBGCP2, TUBB6, POR, MAP2, STK4, ACADVL, PRKD1, NUCB2, PMS1, PGRMC2, TVP23C-CDRT4, TDRKH, ARMCX3, RPL24, TRAF4, PAXBP1, PAIP2, CALM2, PCDH9, ACBD3, TMEM14B, RSRP1, RNF166, SFXN1, RSL1D1, GKAP1, TMEM243, TZMP1, YWHAZ, PABIR2, OCIAD2, ASXL3, PRKACA, ZBTB35, BROX, UBR2, RPL3, STAMBPL1, CARS1, PIGX, MARCHF6, AFF2, CEP290, N4BP2L2, SPOCK3, SGIP1, PLBD2, TCTN1, RPS9, PRPF31, TOR1B, RPS6, RPS21, DNAJC7, AHCTF1, SEPTIN7, NTRK3, SRSF3, NIPBL, FBXO10, YDJC, ZNF541, USP35, OVOL2, DCUN1D4, BBS4, MUS81, PIGB, SNX5, STMN1, RNF216, CNOT1, EPB41L5, TCAF1, WRAP73, SMARCE1, SYNE1, SDHAF2, CLCN6, BBX, NF1, NOVA1, ARMCX5, TMEM131, ZNF528, N4BP2L1, KLC4, RPL21, RPAIN, PEG3, ST3GAL5, MAEA, USO1, TMF1, HMBOX1, ZKSCAN1, SEPTIN8, HYOU1, SPTAN1, SMARCB1, CCAR1, PCDH17, PRR13, ECI1, GPHN, DDX46, ABR, MRPS31, CLPTM1, UGP2, MRPS25, OGG1, ZNF91, PRPF6, SIL1, PAQR3, C4orf36, MED13, EPB41L2, ARHGDIG, FKBP9, SPATA6L, SLC12A6, OGDH, MYBBP1A, AFF4, MSL1, PANK2, ZCWPW1, BAG6, RTN4, MEF2A, PDE4B, RPRD2, RPS8, DAB2IP, CARM1, SHOC2, HNRNPU, SLC38A9, RUVBL1, CCDC159, LONP1, HELQ, COX6C, WNK1, TP53I11, PTPRS, CENPC, TECR, BCKDHB, NUMBL, C2CD5, KTN1, ATXN10, PRDM2, C1orf52, DMTF1, TMEM145, TTC39C, ADARB2, MARCHF2, TFDP2, MTMR2, MLLT3, GULP1, HIKESHI, CAMK2N1, CINP, DCAF7, RBM14-RBM4, SRSF11, DYNC1I2, UBE2A, NAA60, CRYZL1, TLK2, WASL, EIF4G3, PPP1R1B, NRCAM, CDC73, EIF1, HSBP1L1, APLP2, HBS1L, TM9SF4, GAS2L1, KRIT1, PARP8, PAM16, BRWD1, ZC3H14, NR2C1, NEMF, MRPS28, NRDC, PCDHA13, DNAJB6, ZNF655, MTSS1, RELCH, PRP4K, SANBR, NAA15, KLHL36, PHF14, INTS6, LYRM2, RPL37, AAMP, G3BP1, BAIAP2, SLC7A6OS, DDX27, PLPPR2, TMBIM6, ZNF518B, CPEB2, APEX1, CEP63, SLC37A3, TMEM267, FUCA2, GGA2, ATP13A1, ARHGEF3, HSPA14, BIRC2, ZDHHC7, RPS15, OSBPL1A, NCOR1, URI1, JUP, ATP6V0A1, ASTE1, RPL41, SNF8, FGFR1, NUP205, CEP57L1, DLGAP1, TACC1, ZNHIT6, COPG2, FAM13C, SNAP47, MED12L, RANGRF, RPL13, DZIP1, EML5, AKAP9, UBE2D3, RPL7L1, ZNF609, SLC25A23, YIPF3, TBC1D32, SPART, DST, FAM133B, STK25, HTR4, RPL13A, LETM1, MGAT1, MAPK4, SRSF5, TLE4, SMAD4, RAPGEF5, RPS23, CCNL2, SYT14, TBC1D9B, RPL7A, MAGED1, TFDP1, SCMH1, RELN, ZDHHC16, EIF5B, MPST, PSD, BCLAF3, CCDC30, DPP10, TRIM13, DCAF4, FADS3, REV3L, ACVR2A, PKM, HNRNPL, RPL14, VRK2, DNAJC2, SNAPC3, BRD9, GGA3, AKIRIN2, PUM1, STK11IP, RPLP1, JAKMIP2, UMAD1, CYB5A, WDR45, POC1B, GPALPP1, NUP88, RPS4Y1, ARID1B, TSG101, PVR, GPBP1L1, RPL11, COG5, SPACA6, ALG10, HAUS1, RPL27A, CHMP4A, PEX5L, WDFY3, MLLT10, CTNNA2, ASB6, MIA2, NKTR, APP, PIH1D2, ANGEL2, PARP11, PPP2R2B, MTMR11, PCNX2, CLNS1A, PRPF39, ICA1, CLCN2, TMEM135, STX7, PSMA3, CHD2, EFCAB14, RUNX1T1, ITPRID2, SEPTIN2, RNF121, PARP6, PEX14, AMZ2, TMED9, RGL1, GPM6B, JKAMP, RAP2C, EPS15, ZNF350, DAB1, ANKRD11, EIF6, DYNC1H1, LIMCH1, EMC1, RPS3A, ZFX, RPL15, ZBTB17, INO80E, ABHD14A-ACY1, DDI2, ABI2, CCDC74A, OTUD4, EGFL8, PTCD1, BTBD7, PTER, KCNN2, BCCIP, TOP1, PARP2, SORT1, ANAPC10, PIAS2, PUM2, ATG9A, NARF, TMEM94, C1orf21, ZNF160, ACO2, MFSD12, ST7L, RNF220, ZNF532, SAP30BP, ST3GAL4, ZFR, IRF3, HECTD4, TRABD2A, DNAH9, MBD5, NEBL, ANKRD27, UQCRQ, NEO1, CREB1, PEBP4, WDR35, RPL28, BRWD3, RNPC3, PGP, TRAPPC12, MGST3, SFT2D1, NID2, POLL, SRPRA, POLR1D, ZDHHC3, RBM34, ERCC6, LDHA, NCLN, TRIP12, CIZ1
